Gene lists read by software from the paper's tables and supplementary files (Rummagene). Names were converted to human gene symbols, whatever the organism studied; row order is not kept.

Genes (20): BRCA1, BRCA2, CDH1, CDKN2A, CHEK2, EP300, EPCAM, FANCA, KEAP1, PALB2, PIK3R2, PMS2, POLD1, RAD51C, SMARCA4, SMARCB1, STK11, TP53, TSC1, VHL
Column: main.nxml-Table_I-Epithelioid_AS_1

Paper: PMC10951464
